Paper: PMC6486489
Source: Rummagene, which extracts columns of genes from supplementary tables. Genes are given as human symbols even where the study used another organism, and not in the table's order.

Column: jjy205.nxml--mRNA
Caption: differed significantly between the healthy adults and those with active or inactive CD, respectively [**Table 7**]  Comparisons of mRNA levels analysed by qRT-PCR in the paediatric replication cohortsANOS1ANXA3ATP9ACACNA1ECOX6B2FCGR1BGALNT14IL18R1ITGB4KLRF1MMP9OPLAPFKFB3S100A12UTS2R
Genes (14): ANOS1, ANXA3, ATP9A, CACNA1E, COX6B2, GALNT14, IL18R1, ITGB4, KLRF1, MMP9, OPLAH, PFKFB3, S100A12, UTS2R
